Source: Rummagene, which extracts columns of genes from supplementary tables. Genes are given as human symbols even where the study used another organism, and not in the table's order.

Genes (37): TTLL12, PYGB, ZNF470, PAFAH1B3, ZNF233, PIM2, GID8, CELF5, DNAL4, DNAJC28, SULF2, KCNS1, HPRT1, NLRP2, CIC, LDOC1, ZNF711, C20orf203, CALR, TMLHE, ZC4H2, TOMM34, TTC3, MMP24, FRMPD3, SULT4A1, PCNT, CACNA1I, GCAT, CCDC106, ZNF324, JOSD1, ALG12, SEPTIN3, SERINC3, ACSL4, KCTD17
Column: elife-70779-fig8-data2.xlsx-Raw_enrichment_results-Unnamed_2627
Caption: of the adjusted p-value of each term. See also Figure 8—source data 1 and **Figure 8—source data 2**  Enrichment results of the genes in the consensus module (colored ‘turquoise’)

Genes (37): PAK3, MPPED1, SMIM17, TMPRSS6, DNAL4, PKIG, NAP1L3, SPRY3, PNPLA5, FZR1, ZBTB45, ADSL, IL17RA, PRPS1, GP6, EPN1, AR, KCNS1, OTUD5, GALR3, SPAG4, DNMT3B, GINS1, NPTXR, MOV10L1, KCNB1, GART, CHRNA4, TCF20, MAGEC3, SYS1, RAD23A, DYRK1A, ZNF285, PABIR2, PRR19, PAFAH1B3
Column: elife-70779-fig8-data2.xlsx-Raw_enrichment_results-Unnamed_2628
Caption: of the adjusted p-value of each term. See also Figure 8—source data 1 and **Figure 8—source data 2**  Enrichment results of the genes in the consensus module (colored ‘turquoise’)

Genes (37): MFSD12, TMEM121B, SSTR3, RDH13, CBX6, SYS1, ZNF229, ZFY, TMEM145, ZNF835, ZSCAN5B, RBM12, KCNJ6, SLITRK4, ANKRD54, ZCCHC3, KCNQ2, PRR19, PANX2, NANP, PIGT, TSC22D3, PNPLA3, SLC5A3, KCNK15, RRP7A, NACC1, SULT4A1, SLC25A17, PTGIS, FAM133A, NECAB3, TRPC5, NPTXR, KCND1, PJA1, RTL8B
Column: elife-70779-fig8-data2.xlsx-Raw_enrichment_results-Unnamed_2629
Caption: of the adjusted p-value of each term. See also Figure 8—source data 1 and **Figure 8—source data 2**  Enrichment results of the genes in the consensus module (colored ‘turquoise’)

Genes (37): CBX7, PIP5K1C, MAP1LC3A, WFDC2, TMEM145, B3GALT5, HTR2C, ACSL4, DIAPH2, PNPLA5, PACSIN2, IER2, EEF1A2, RIMS4, GRIPAP1, AFF2, KCNE2, PEX26, NALF2, PIGT, PEG3, B4GALT5, ELFN2, NRSN2, PHF20, ZNF180, EPS8L1, CBX6, SAMM50, ZNF582, DENND6B, ST13, ZSCAN5A, MEGF8, MCTS2, EIF3L, RTL8C
Column: elife-70779-fig8-data2.xlsx-Raw_enrichment_results-Unnamed_2630
Caption: of the adjusted p-value of each term. See also Figure 8—source data 1 and **Figure 8—source data 2**  Enrichment results of the genes in the consensus module (colored ‘turquoise’)

Genes (38): SBF1, STMN3, CACNA1A, CBX7, PCP4, YWHAB, WFDC2, SLC16A8, TFE3, RANGAP1, PCDH19, PVR, PNPLA3, TJP3, SYNGR1, DDX3Y, ACOT8, ZNF304, TTLL1, GGT7, BCAS4, ZNF582, SMIM10L2B, TPX2, DLG3, PPP1R12C, PDXP, TUBA8, ZNF667, IDS, DOP1B, MEGF8, DCX, EPB41L1, KLHL13, PARVB, CNFN, TRIB3
Column: elife-70779-fig8-data2.xlsx-Raw_enrichment_results-Unnamed_2631
Caption: of the adjusted p-value of each term. See also Figure 8—source data 1 and **Figure 8—source data 2**  Enrichment results of the genes in the consensus module (colored ‘turquoise’)

Genes (38): MAPK8IP2, MATK, ZNF667, TOMM34, ZNF749, MCAT, SAMM50, GSS, CNFN, ZSWIM3, ZC3H7B, CSNK2A1, ACOT8, WDR44, PHLDB3, DLGAP4, TMEM184B, CSTF2, SMIM10L2A, ADNP, PRDM15, MGAT3, ZFP28, CCDC120, SHISAL1, TMEM185A, TOMM40, GCAT, SYT5, ZSWIM4, ZMYM3, CHAF1B, TMEM191B, TRPC5, SYNGR1, DNAJC5, UTY, XKR7
Column: elife-70779-fig8-data2.xlsx-Raw_enrichment_results-Unnamed_2632
Caption: of the adjusted p-value of each term. See also Figure 8—source data 1 and **Figure 8—source data 2**  Enrichment results of the genes in the consensus module (colored ‘turquoise’)

Genes (37): TRMT2B, SLC9A6, ZSWIM3, KCNS1, ZFR2, VN1R1, MIEF1, CLPTM1, ZNF470, ZNF575, TMSB4Y, CTSA, KCNJ4, ZFP28, KCNG1, NDRG3, ZCCHC12, SIM2, TM9SF4, ZNF512B, PPP6R1, PHLDB3, NONO, GALR3, DGCR6, SRXN1, SHANK3, MMP24OS, TTLL12, HSFX1, RTL6, WDR45, TFF3, TEF, HTR2C, PARVB, PALM3
Column: elife-70779-fig8-data2.xlsx-Raw_enrichment_results-Unnamed_2633
Caption: of the adjusted p-value of each term. See also Figure 8—source data 1 and **Figure 8—source data 2**  Enrichment results of the genes in the consensus module (colored ‘turquoise’)

Genes (37): HLCS, SCRT2, KIF3B, TMEM35A, NLGN4Y, RTL6, CACNA1I, IL13RA2, BRSK1, PRKACA, CTSA, WDR4, DSN1, MMP24, DGCR2, SAMD10, ATP9A, FGF13, ZNF575, MAGIX, JOSD1, PGRMC1, PRRG3, NHSL2, ATCAY, ZNF470, ANKRD54, CSDC2, ZNF772, NUP50, XRCC1, ZNF335, MPPED1, PLCXD1, GEMIN7, SMIM17, SYS1
Column: elife-70779-fig8-data2.xlsx-Raw_enrichment_results-Unnamed_2634
Caption: of the adjusted p-value of each term. See also Figure 8—source data 1 and **Figure 8—source data 2**  Enrichment results of the genes in the consensus module (colored ‘turquoise’)

Genes (37): AFF2, DESI1, ZNF335, NMRK2, CACNA1F, ZNF549, FAM110A, TCEA2, CLTCL1, ASMTL, NPTXR, PKNOX1, SULT4A1, SRC, SLC12A5, SMIM17, NKRF, NUP50, PPP1R37, ZNF835, DNMT3B, XRCC1, GABRQ, UQCC1, SIRAL2, IRGQ, IL11, ADSL, ZFP64, RTL5, ADGRL1, KLHL13, PIGT, GLA, DYRK1A, KDM5D, EIF3L
Column: elife-70779-fig8-data2.xlsx-Raw_enrichment_results-Unnamed_2635
Caption: of the adjusted p-value of each term. See also Figure 8—source data 1 and **Figure 8—source data 2**  Enrichment results of the genes in the consensus module (colored ‘turquoise’)

Genes (37): IRGQ, SEPTIN6, SLC12A5, CYP24A1, WFDC2, CDH22, SIRAL2, BLCAP, KCNN4, MEI1, ZNF835, CBX6, SLC1A6, PEG3, RSPO4, NKPD1, U2AF1, ZNF416, NECAB3, OPRL1, KCNJ6, UBE2S, ASMT, TMEM185A, ARMCX1, GTSE1, MRTFA, PNMA3, EEF2, SEPTIN5, CITED1, SPAG4, SLC16A8, PPP1R3F, WDR44, MCHR1, PNPLA5
Column: elife-70779-fig8-data2.xlsx-Raw_enrichment_results-Unnamed_2636
Caption: of the adjusted p-value of each term. See also Figure 8—source data 1 and **Figure 8—source data 2**  Enrichment results of the genes in the consensus module (colored ‘turquoise’)

Genes (36): ZIK1, PNMA6A, CBX7, BAIAP2L2, RRP1B, CERK, UPF3B, ARSL, MAP1LC3A, BLOC1S3, ARMCX3, GNB1L, MCHR1, NNAT, TMEM74B, SLC25A17, ZNF304, PABPC1L2B, ZCCHC12, DOK5, SREBF2, ACOT8, LYPD5, HSFX1, CDH22, TP53RK, PNPLA3, AKAP8, ZBTB7A, PEG3, USP27X, GTSE1, ZNF628, LOC102724594, RBM12, B3GALT5
Column: elife-70779-fig8-data2.xlsx-Raw_enrichment_results-Unnamed_2637
Caption: of the adjusted p-value of each term. See also Figure 8—source data 1 and **Figure 8—source data 2**  Enrichment results of the genes in the consensus module (colored ‘turquoise’)

Genes (37): SNPH, TBC1D22A, PHF20, WIZ, TMEM184B, SLC25A17, GGT7, CERK, PABPC1L2A, SYNGR1, IGSF5, STEEP1, ST13, PDXK, ZNF222, CBLN4, ZNF304, SAMM50, RTL10, TNFRSF13C, CREB3L3, RBM11, ARMCX2, SULF2, EXOC3L2, ZNF223, CCDC106, CD99L2, PNMA6F, VSTM2L, ZSWIM3, RNF113A, ZNF749, ARSF, TP53RK, NUDT10, ZNF530
Column: elife-70779-fig8-data2.xlsx-Raw_enrichment_results-Unnamed_2638
Caption: of the adjusted p-value of each term. See also Figure 8—source data 1 and **Figure 8—source data 2**  Enrichment results of the genes in the consensus module (colored ‘turquoise’)

Genes (37): PCP4, FKBP1A, MGAT3, CHIC1, KCNB1, GABRQ, TBC1D22A, AIRE, ST13, ZNF235, ZFP92, DNAJB7, NLGN4X, ZNF223, ANKRD24, NUDT11, NRIP1, ZNF134, MARK4, SULF2, VN1R1, ZNF749, PARVB, TAFA5, GSS, AURKA, ARVCF, CTSA, SMIM45, AP1M1, EPN1, BEX5, RHOXF1, TTI1, UPF3B, KCNJ4, EPB41L1
Column: elife-70779-fig8-data2.xlsx-Raw_enrichment_results-Unnamed_2639
Caption: of the adjusted p-value of each term. See also Figure 8—source data 1 and **Figure 8—source data 2**  Enrichment results of the genes in the consensus module (colored ‘turquoise’)

Genes (36): SEPTIN3, USP25, KCNB1, ZNF335, L3MBTL2, PTGIS, TAFA5, ZNF551, JOSD1, RNF113A, TANGO2, SLC32A1, PRDM15, GSPT2, SHISAL1, ZSCAN5B, CFAP410, TMEM255A, SIRPA, ATP2B3, MMP24OS, VN1R1, ZNF233, STS, ERCC2, EPS15L1, DLGAP4, CSTF1, MIEF1, SHD, ZNF772, NSDHL, ALG12, SLC16A2, ZNF235, TMSB15A
Column: elife-70779-fig8-data2.xlsx-Raw_enrichment_results-Unnamed_2640
Caption: of the adjusted p-value of each term. See also Figure 8—source data 1 and **Figure 8—source data 2**  Enrichment results of the genes in the consensus module (colored ‘turquoise’)

Genes (36): TFF3, RANGAP1, CHODL, ACTR5, PDZD4, B4GALT5, STK35, ZNF233, ZNF154, ZNF285, PTGIS, GPRASP1, SHROOM2, NPTXR, TCF20, RAE1, MMP24, ZSCAN5A, RLIM, NDRG3, CACNA1I, RHOXF1, ALG12, PNMA3, C1GALT1C1, ZNF549, RTL6, CCDC188, ZNF772, POLR1G, MOV10L1, TRPM2, SLC35E1, SLC12A5, MAGED1, FSD1
Column: elife-70779-fig8-data2.xlsx-Raw_enrichment_results-Unnamed_2641
Caption: of the adjusted p-value of each term. See also Figure 8—source data 1 and **Figure 8—source data 2**  Enrichment results of the genes in the consensus module (colored ‘turquoise’)

Genes (36): DSN1, TMEM255A, B4GALT5, ZC3H7B, PPP1R16B, PMEPA1, MAGED4B, SUMO3, RRP7A, NOP56, PANX2, MOV10L1, ZNF549, MPND, ZNF416, RTN4R, NCAM2, UQCC1, ZNF671, ZNF229, ZNF285, SPATA2, SLC37A1, CLCN4, NEXMIF, CDH22, ZNF667, ADSL, GPRASP2, GRIA3, MED26, NUP50, FOSB, L1CAM, CBX6, PNMA6A
Column: elife-70779-fig8-data2.xlsx-Raw_enrichment_results-Unnamed_2642
Caption: of the adjusted p-value of each term. See also Figure 8—source data 1 and **Figure 8—source data 2**  Enrichment results of the genes in the consensus module (colored ‘turquoise’)

Genes (35): SLX9, HCCS, ZIK1, MCHR1, ZFP28, DNASE1L1, TP53RK, DENND6B, APP, WDR4, GPRASP3, SPAG4, PTPRA, CBX7, ZNF416, PNMA6F, ZNF74, UBXN6, ZNF229, PANX2, TEF, SIRAL2, SRC, FAM156A, XIAP, ZNF180, SACK1D, BCAS4, TMEM38A, RAB22A, PACSIN2, ZNF814, MAGEE2, CSDC2, RTN2
Column: elife-70779-fig8-data2.xlsx-Raw_enrichment_results-Unnamed_2643
Caption: of the adjusted p-value of each term. See also Figure 8—source data 1 and **Figure 8—source data 2**  Enrichment results of the genes in the consensus module (colored ‘turquoise’)

Genes (36): MSL3, ZIK1, DCAF12L2, PKNOX1, TENM1, GNRH2, VAPB, ATP2B3, TOP1, SYNGR1, MAGEE1, OPA3, ZSCAN1, ZNF180, TTLL1, SLC25A17, PVR, SIN3B, GTSE1, ZNF470, SCARF2, RBM12, SEMA6B, ATP6AP1, PPP6R2, ADNP, ZNF530, ADARB1, SULF2, ADAMTS5, CSDC2, TSPYL2, DENND6B, BEX1, BLCAP, DESI1
Column: elife-70779-fig8-data2.xlsx-Raw_enrichment_results-Unnamed_2644
Caption: of the adjusted p-value of each term. See also Figure 8—source data 1 and **Figure 8—source data 2**  Enrichment results of the genes in the consensus module (colored ‘turquoise’)

Genes (35): FRMPD4, SMIM17, PNCK, KLHL22, MCAT, WNK3, SMARCA1, ST13, TCEAL1, PCBP3, HEMK2, CERK, TOMM40, MEI1, NNAT, GNAS, PTPRT, DESI1, ZNF134, GDI1, SBF1, U2AF1, TIPE1, PHF20, PVR, QPCTL, ATRX, AVP, ZSCAN18, PPP6R2, MOCS3, MGAT3, OCEL1, ZNF530, KCNB1
Column: elife-70779-fig8-data2.xlsx-Raw_enrichment_results-Unnamed_2645
Caption: of the adjusted p-value of each term. See also Figure 8—source data 1 and **Figure 8—source data 2**  Enrichment results of the genes in the consensus module (colored ‘turquoise’)

Genes (34): MEI1, MIEF1, RRP1B, KCNG1, SREBF2, EDN3, COL6A1, PTGIS, ZNF329, GRIK1, PRPS2, EPB41L1, PDZD4, FGD1, MAPK8IP2, TBC1D22A, UBL4A, UBOX5, PTPRS, L3MBTL2, OCRL, DMWD, TTLL12, BABAM1, VSTM2L, PI4KA, ZNF835, SRSF6, CLPTM1, PGK1, SBF1, TOMM40, ZNF551, ZNF134
Column: elife-70779-fig8-data2.xlsx-Raw_enrichment_results-Unnamed_2646
Caption: of the adjusted p-value of each term. See also Figure 8—source data 1 and **Figure 8—source data 2**  Enrichment results of the genes in the consensus module (colored ‘turquoise’)

Genes (36): MPPED1, TINCR, FTCD, UTP14A, XPNPEP2, MYPOP, RANGAP1, RAB9B, ADSL, MAPK8IP2, L1CAM, RPS6KA6, L3MBTL1, TTI1, ABHD8, PDXK, LSM14B, TNFRSF13C, CLPTM1, B4GALT5, ZNF544, TIAM1, TAFA5, GEMIN7, PEG3, SHANK3, ATP9A, FASTKD5, DLGAP4, SREBF2, ZNF551, G6PD, SERPIND1, ZNF154, TRAPPC2, TRO
Column: elife-70779-fig8-data2.xlsx-Raw_enrichment_results-Unnamed_2647
Caption: of the adjusted p-value of each term. See also Figure 8—source data 1 and **Figure 8—source data 2**  Enrichment results of the genes in the consensus module (colored ‘turquoise’)

Genes (36): DDA1, PPP1R37, PLCXD1, SPATA2, TNFRSF13C, SPATC1L, ZNF671, USP51, TOX2, ZNF154, SMIM45, ZFP64, LZTS3, UTP14A, SLC32A1, SULT4A1, NOVA2, SLC25A17, SS18L1, DNASE1L1, ZCCHC18, ALG12, NDRG3, SHANK3, GEMIN7, SAFB, SNAP29, ZC3H7B, IKBKG, GATD3, GLRA2, SLC25A14, HUNK, HDX, ZNF749, ERVK3-1
Column: elife-70779-fig8-data2.xlsx-Raw_enrichment_results-Unnamed_2648
Caption: of the adjusted p-value of each term. See also Figure 8—source data 1 and **Figure 8—source data 2**  Enrichment results of the genes in the consensus module (colored ‘turquoise’)

Genes (35): ASMTL, UBQLN2, RADX, P2RX6, AIRE, ZNF587B, ZNF671, ATP6AP1, ACTR5, CYP24A1, AP1S2, PCNT, GTPBP3, ST13, GDAP1L1, NKPD1, VN1R1, SLC25A14, IGFL4, HSD11B1L, ZSCAN22, TEF, MOV10L1, DDRGK1, MIS18A, DSN1, PPP1R37, ARHGAP36, DKC1, ACR, SEPTIN3, HRH3, APOOL, BCAS4, PNPLA5
Column: elife-70779-fig8-data2.xlsx-Raw_enrichment_results-Unnamed_2649
Caption: of the adjusted p-value of each term. See also Figure 8—source data 1 and **Figure 8—source data 2**  Enrichment results of the genes in the consensus module (colored ‘turquoise’)

Genes (35): URB1, SRC, ADNP, UNC13A, GDI1, SPIN3, CFAP410, NKPD1, LONP1, STK26, RNF128, PLCXD1, ZNF587B, DESI1, DNAAF9, ZNF772, PNPLA3, TCF20, ZNF584, FITM2, PPP1R16B, PANX2, BRCC3, ASMT, BLOC1S3, ARHGAP36, L3MBTL2, CABLES2, SLC7A4, ZNF711, PPP5C, ZNF814, DOK5, IL17RA, SYAP1
Column: elife-70779-fig8-data2.xlsx-Raw_enrichment_results-Unnamed_2650
Caption: of the adjusted p-value of each term. See also Figure 8—source data 1 and **Figure 8—source data 2**  Enrichment results of the genes in the consensus module (colored ‘turquoise’)

Genes (35): ZNF132, CBLN4, ZSCAN1, PEX26, GID8, MOCS3, STK26, TSC22D3, MLLT1, DENND6B, SUMO3, ZNF814, ASMTL, PNMA8C, RRP7A, RAB39B, ATRN, MEI1, EXOC3L2, ZXDB, MAP1S, BLCAP, SAMM50, DIAPH2, RBBP7, BLOC1S3, UBL4A, HS6ST2, SYNJ1, TTPAL, RANGAP1, ARSF, ZNF549, SACK1D, TMEM191C
Column: elife-70779-fig8-data2.xlsx-Raw_enrichment_results-Unnamed_2651
Caption: of the adjusted p-value of each term. See also Figure 8—source data 1 and **Figure 8—source data 2**  Enrichment results of the genes in the consensus module (colored ‘turquoise’)

Genes (35): ZC3H7B, AURKA, NNAT, EXOC3L2, STS, G6PD, ARHGEF9, ZSCAN18, PSPN, TOP1, ZNF416, PNMA8A, GPC3, TUBA8, CHRNA4, KCNG1, ADISSP, REPS2, INSL3, SLX9, HS6ST2, ZNF324B, IFNAR1, SERINC3, TMLHE, YPEL1, PARVB, PCDH19, SREBF2, ASMT, MARK4, PACSIN2, ACSL4, ZSCAN1, PPP6R2
Column: elife-70779-fig8-data2.xlsx-Raw_enrichment_results-Unnamed_2652
Caption: of the adjusted p-value of each term. See also Figure 8—source data 1 and **Figure 8—source data 2**  Enrichment results of the genes in the consensus module (colored ‘turquoise’)

Genes (35): SBF1, GPC3, MAPK1, VSTM2L, SPRY3, PKIG, NHS, ZSCAN18, ARSL, ZNF329, CDC25B, ERCC2, PTPRT, SHROOM2, SLC25A41, TRMT2B, ZIK1, PNMA8B, IKBKG, KCNQ2, ZNF324, PAK3, TEF, KCNN1, TTLL1, CSTF1, ADARB1, TNFRSF13C, HPRT1, DNAJC28, DGCR6, SHISAL1, MARK4, ATP9A, AMER1
Column: elife-70779-fig8-data2.xlsx-Raw_enrichment_results-Unnamed_2653
Caption: of the adjusted p-value of each term. See also Figure 8—source data 1 and **Figure 8—source data 2**  Enrichment results of the genes in the consensus module (colored ‘turquoise’)

Genes (35): PABIR2, ERCC2, SLC25A23, FAM209B, ZNF530, RTL6, PPM1F, SEPTIN3, POLR1G, HPRT1, GART, KCNK15, HCCS, DGCR2, ZNF329, RAI2, SRSF6, STS, MAPK8IP2, TTI1, ZFP64, ZBTB45, CALM3, EEF1A2, TRPC5, AP5S1, CSDC2, MAST3, DKC1, TMEM35A, ZNF544, MCAT, ASB12, PCBP3, ZFY
Column: elife-70779-fig8-data2.xlsx-Raw_enrichment_results-Unnamed_2654
Caption: of the adjusted p-value of each term. See also Figure 8—source data 1 and **Figure 8—source data 2**  Enrichment results of the genes in the consensus module (colored ‘turquoise’)

Genes (34): TCF20, ZCCHC3, ERVK3-1, DOK5, CLTCL1, SLC32A1, ZNF280B, COL6A1, SHROOM2, POLR1G, TIMM8A, RAE1, MPP1, FOSB, SLC5A3, AR, PABIR2, PANK2, TTLL12, ZNF544, SHANK3, RTL8B, MSL3, NUP50, DESI1, L3MBTL1, HTR2C, CRB3, DACT3, RIMS4, PIK3R2, ZNF134, STMN3, SCML2
Column: elife-70779-fig8-data2.xlsx-Raw_enrichment_results-Unnamed_2655
Caption: of the adjusted p-value of each term. See also Figure 8—source data 1 and **Figure 8—source data 2**  Enrichment results of the genes in the consensus module (colored ‘turquoise’)

Genes (36): SIRAL2, CHAF1B, KLHL13, USP9Y, TOX2, DNAJC5, YWHAB, BRCC3, PJA1, SULT4A1, ZNF551, STRN4, ERVK3-1, RTL8C, CDKL5, GLA, MPPED1, RRP7A, CBLN4, FOSB, RSPH14, FTCD, RAB3A, MOSPD1, FRMPD4, RTN2, SEPTIN5, TUBB4A, PMEPA1, RNF24, ZSCAN22, HCCS, ACTR5, NRSN2, MEI1, PLCXD1
Column: elife-70779-fig8-data2.xlsx-Raw_enrichment_results-Unnamed_2656
Caption: of the adjusted p-value of each term. See also Figure 8—source data 1 and **Figure 8—source data 2**  Enrichment results of the genes in the consensus module (colored ‘turquoise’)

Genes (36): PPP1R16B, NALF2, ZNF584, RAB39B, DDX3Y, OPA3, GTSE1, SULT4A1, AURKA, GDAP1L1, SIM2, ZSCAN22, SMIM10L2B, MSL3, PACSIN2, TRIB3, WDR44, GNB1L, ZNF512B, SPATC1L, ARMCX1, GNAZ, PDE4C, ADRA1D, RTN2, PPEF1, PNPLA5, RAB22A, RTL8B, ASMTL, FKRP, TOMM34, PRPS2, ZNF154, SREBF2, TNFSF9
Column: elife-70779-fig8-data2.xlsx-Raw_enrichment_results-Unnamed_2657
Caption: of the adjusted p-value of each term. See also Figure 8—source data 1 and **Figure 8—source data 2**  Enrichment results of the genes in the consensus module (colored ‘turquoise’)

Genes (36): SSBP4, ZCCHC12, SMIM10L2B, SACK1D, KCNS1, TNFRSF13C, PCNT, FRMPD4, PRNP, SAMD10, ARHGAP35, ZNF132, SH3KBP1, ZNF671, CSTF1, DLG3, BCR, ARMCX3, UTY, MCOLN1, SMIM10L2A, PNPLA5, PNPLA3, ZNF584, TTLL1, CERK, CSNK2A1, ZFY, TRAPPC2, RTL10, OPA3, QPCTL, FITM2, ASMT, HLCS, VAPB
Column: elife-70779-fig8-data2.xlsx-Raw_enrichment_results-Unnamed_2658
Caption: of the adjusted p-value of each term. See also Figure 8—source data 1 and **Figure 8—source data 2**  Enrichment results of the genes in the consensus module (colored ‘turquoise’)

Genes (35): SMIM10L2A, TBC1D22A, MAP7D2, QPCTL, SLC9A6, MCAT, ARVCF, NPAS1, SAMM50, SEPTIN3, TTPAL, DYRK1A, PRPS2, FAM209B, ZNF587B, TMSB4Y, ZNF324B, PNPLA3, ZMYM3, IL17RA, ELL, SRXN1, ZNF132, PGRMC1, TCEA2, CAMSAP3, GLRA2, DMWD, TOP1, SYS1, GNAS, STS, ARMCX2, DRICH1, SLC23A2
Column: elife-70779-fig8-data2.xlsx-Raw_enrichment_results-Unnamed_2659
Caption: of the adjusted p-value of each term. See also Figure 8—source data 1 and **Figure 8—source data 2**  Enrichment results of the genes in the consensus module (colored ‘turquoise’)

Genes (36): PARVB, REX1BD, RTN4R, OPRL1, TCF20, CDS2, DDX3Y, TTLL12, SCRT2, SAMM50, PIGT, NLGN4Y, B3GALT5, ZNF324B, BEX5, PTPRT, EDN3, BBC3, RAE1, VPREB3, SERINC3, EIF1AX, SHROOM2, TRAPPC2, CLTRN, CLEC4G, ZNF324, TMEM121B, NKRF, FHL1, MYPOP, TAFA5, ZSCAN1, DMWD, NONO, FGF13
Column: elife-70779-fig8-data2.xlsx-Raw_enrichment_results-Unnamed_2660
Caption: of the adjusted p-value of each term. See also Figure 8—source data 1 and **Figure 8—source data 2**  Enrichment results of the genes in the consensus module (colored ‘turquoise’)

Genes (34): RRP7A, ZNF74, MPPED1, TMEM59L, LSM14B, CHGB, PKIG, PEX26, TMSB4Y, LDOC1, CNKSR2, SLC2A11, PRR36, TMSB15A, FGF13, ZNF324, WFDC2, MEIS3, ZBTB45, LOC102724594, NOVA2, NHSL2, SEPTIN6, NUP50, SRSF6, PMEPA1, MYPOP, FAM110A, HCCS, ZSCAN18, PRDM15, AP1S2, ALG12, PARVB
Column: elife-70779-fig8-data2.xlsx-Raw_enrichment_results-Unnamed_2661
Caption: of the adjusted p-value of each term. See also Figure 8—source data 1 and **Figure 8—source data 2**  Enrichment results of the genes in the consensus module (colored ‘turquoise’)

Genes (34): TGFBR3L, KCNK15, ZCCHC3, SHISAL1, MOV10L1, RBM11, CABIN1, SULT4A1, RSPO4, SS18L1, IGFL4, KLHL26, GTSE1, TFF3, KDM5D, SLITRK4, NOVA2, ACOT8, KLHL34, MCF2, TUBA8, ZBTB45, RAB22A, SCARF2, TRMT6, UPF3B, SLC8A2, RTL5, MSL3, PACSIN2, SYAP1, ARMCX5, L3MBTL1, ZNF329
Column: elife-70779-fig8-data2.xlsx-Raw_enrichment_results-Unnamed_2662
Caption: of the adjusted p-value of each term. See also Figure 8—source data 1 and **Figure 8—source data 2**  Enrichment results of the genes in the consensus module (colored ‘turquoise’)

Genes (33): GPRASP1, PNPLA5, RHOXF1, ZCCHC3, CERK, VAPB, MBTPS2, RIMS4, ZNF544, ZSWIM3, AFF2, KPTN, CRTC1, LDOC1, PANX2, NRIP1, LRRN4, TMEM191B, TTLL1, TOX2, FRMPD4, NRSN2, TMEM74B, IGFL4, CITED1, SLC37A1, RTL6, RBBP7, PPP5C, ADORA2A, KLHL22, SNAPC2, HRH3
Column: elife-70779-fig8-data2.xlsx-Raw_enrichment_results-Unnamed_2663
Caption: of the adjusted p-value of each term. See also Figure 8—source data 1 and **Figure 8—source data 2**  Enrichment results of the genes in the consensus module (colored ‘turquoise’)

Genes (33): PNMA8C, PNPLA3, MCAT, PRPS2, NRSN2, GDAP1L1, SLITRK4, USP25, REPS2, CABLES2, TMEM255A, PTCHD1, C20orf202, IDS, PI4KA, WDR4, TBC1D22A, DGCR6, DENND6B, HOMER3, PABPC1L2B, GNAS, GPRASP2, BMP2, CTXN1, PPP5C, UPB1, CTSA, TRIB3, YWHAB, NAPA, ERVK3-1, NUP50
Column: elife-70779-fig8-data2.xlsx-Raw_enrichment_results-Unnamed_2664
Caption: of the adjusted p-value of each term. See also Figure 8—source data 1 and **Figure 8—source data 2**  Enrichment results of the genes in the consensus module (colored ‘turquoise’)

Genes (33): SIRAL2, C1GALT1C1, ELAVL1, ZNF541, DGCR2, NHS, TAFA5, TRAPPC2, SBF1, TMX4, PKNOX1, SNPH, EDN3, SGSM1, TOMM34, TTLL12, ZNF335, FITM2, SAMM50, GID8, SUGP2, TMEM185A, TRIB3, AFF2, ACOT9, GPRASP3, SERPIND1, ZSCAN22, PABPC1L2A, CSNK2A1, PNMA8C, CHODL, PNMA8A
Column: elife-70779-fig8-data2.xlsx-Raw_enrichment_results-Unnamed_2665
Caption: of the adjusted p-value of each term. See also Figure 8—source data 1 and **Figure 8—source data 2**  Enrichment results of the genes in the consensus module (colored ‘turquoise’)

Genes (33): TTPAL, EIF2S3, NAP1L2, GTSE1, U2AF1, MPPED1, FKBP1A, GRIA3, PNMA8B, LSM14B, MAPK8IP2, BEX1, ARMC6, GRK3, SNAP29, CLTCL1, ALG12, ZNF584, ZSWIM9, CHRNA4, RAI2, PARVB, IDS, KCNS1, NCAM2, CSNK2A1, SRXN1, ADAMTS10, PLCB1, CD99L2, PNMA8A, SLC12A5, AP1S2
Column: elife-70779-fig8-data2.xlsx-Raw_enrichment_results-Unnamed_2666
Caption: of the adjusted p-value of each term. See also Figure 8—source data 1 and **Figure 8—source data 2**  Enrichment results of the genes in the consensus module (colored ‘turquoise’)

Genes (33): SRXN1, RTL6, PDK3, TMEM143, ZNF132, ZNF317, CALM3, PLCB4, TMEM185A, CHIC1, SHANK3, SEZ6L, SCML2, CDH22, GABRQ, P2RX6, XIAP, PNMA8B, SEPTIN5, PIGT, SERINC3, CERK, APP, SULT4A1, SLC25A42, MOV10L1, KCNQ2, SCRT2, TCEAL1, SS18L1, RRP1B, SIRPA, SYAP1
Column: elife-70779-fig8-data2.xlsx-Raw_enrichment_results-Unnamed_2667
Caption: of the adjusted p-value of each term. See also Figure 8—source data 1 and **Figure 8—source data 2**  Enrichment results of the genes in the consensus module (colored ‘turquoise’)

Genes (32): SCRT2, CDKL5, UBE2L3, HSFX1, TBC1D22A, BORCS8, NUP50, PLCXD1, SLC16A2, TAB3, FAM110A, ADAMTS5, RBBP7, TP53RK, DCAF12L2, EEF1A2, NSDHL, OR7D2, SYNGR4, WFDC2, GNB1L, ASPHD2, PKIG, CALM3, LAMP5, DACT3, ZNF324B, PANX2, PDXK, PNPLA5, PDYN, HRH3
Column: elife-70779-fig8-data2.xlsx-Raw_enrichment_results-Unnamed_2668
Caption: of the adjusted p-value of each term. See also Figure 8—source data 1 and **Figure 8—source data 2**  Enrichment results of the genes in the consensus module (colored ‘turquoise’)

Genes (33): YPEL1, PPP6R2, GATD3, RLIM, RAB9B, SIRAL2, REPS2, KCNK15, FAM110A, STRN4, HPS4, RS1, PNMA3, GRIN2D, HEMK2, DACT3, CABLES2, NCAN, SMARCA1, LANCL3, ZBTB45, RSPO4, RTL10, ZNF559-ZNF177, STK35, PAK5, CD99L2, STMN3, ACOT8, TAFA5, PNPLA3, SULF2, ASMTL
Column: elife-70779-fig8-data2.xlsx-Raw_enrichment_results-Unnamed_2669
Caption: of the adjusted p-value of each term. See also Figure 8—source data 1 and **Figure 8—source data 2**  Enrichment results of the genes in the consensus module (colored ‘turquoise’)

Genes (34): KCNJ14, NHS, MN1, RIMS4, ZCCHC18, ALG12, ANKEF1, PPEF1, ZDHHC15, RSPO4, ZSWIM3, HAPLN4, TMEM74B, FKRP, GID8, PDHA1, ASMT, PRRG3, STRN4, TANGO2, KCNB1, DNAJC5, NOP56, GTSE1, OCRL, SBF1, SAMM50, NRSN2, RWDD2B, XK, MAPK1, AIRE, ZNF426, PNMA6A
Column: elife-70779-fig8-data2.xlsx-Raw_enrichment_results-Unnamed_2670
Caption: of the adjusted p-value of each term. See also Figure 8—source data 1 and **Figure 8—source data 2**  Enrichment results of the genes in the consensus module (colored ‘turquoise’)

Genes (34): RADX, CHRNA4, MAGEE1, PITPNB, TMEM74B, GABRQ, CERK, FKRP, MAPK8IP2, PNMA6F, ZNF562, PTPRA, PTGIS, SNPH, ARSF, YWHAB, DYNLT3, CTSA, SNAP25, MOV10L1, PDHA1, PPM1F, CYTH2, GRIK1, CFAP410, ZNF512B, ARHGAP35, RAI2, TRIB3, PARVB, CCDC188, SH3KBP1, TM6SF2, UTP14A
Column: elife-70779-fig8-data2.xlsx-Raw_enrichment_results-Unnamed_2671
Caption: of the adjusted p-value of each term. See also Figure 8—source data 1 and **Figure 8—source data 2**  Enrichment results of the genes in the consensus module (colored ‘turquoise’)

Genes (33): FKBP1A, RNF128, LMTK3, TOMM34, CSNK2A1, SH3KBP1, RTN4R, ARHGAP35, NPAS1, YJEFN3, TIAM1, SCML2, SNPH, SHISAL1, MAP7D2, STS, PANX2, BTBD3, SLC25A14, PGK1, ZFP92, XBP1, TBC1D22A, AVP, ZNF335, TRPM2, PIN1, KCNQ2, B4GALT5, SAMD10, NSDHL, SHANK3, ATP6AP2
Column: elife-70779-fig8-data2.xlsx-Raw_enrichment_results-Unnamed_2672
Caption: of the adjusted p-value of each term. See also Figure 8—source data 1 and **Figure 8—source data 2**  Enrichment results of the genes in the consensus module (colored ‘turquoise’)

Genes (34): HUNK, SRXN1, SIRPB1, PNMA3, MAP7D2, RPS6KA6, BBC3, ISM1, SPATA2, TCEA2, SHROOM2, ATP2B3, TBC1D8B, SLC12A5, SHFL, ARHGAP36, CILP2, NPAS1, KREMEN1, KCNS1, ZNF74, SUMO3, CASK, FKBP1A, ACR, UBOX5, DENND6B, EEF1A2, EIF1AX, SULT2B1, RTL6, TAFA5, ZNF280B, CDKL5
Column: elife-70779-fig8-data2.xlsx-Raw_enrichment_results-Unnamed_2673
Caption: of the adjusted p-value of each term. See also Figure 8—source data 1 and **Figure 8—source data 2**  Enrichment results of the genes in the consensus module (colored ‘turquoise’)

Genes (33): PBX4, SCARF2, FRMPD3, ANGPTL6, RPS6KA3, BCAS4, RASL10A, PNMA6F, SYS1, PNCK, HCCS, STK26, SPHK2, SCRT2, RSPH14, PDHA1, TASP1, MEIS3, EIF1AX, NUP50, KRABD4, MIS18A, BBC3, STMN3, OPRL1, CDH22, SLX9, HDX, ASMTL, SIRPA, PPP6R2, ALG12, FASTKD5
Column: elife-70779-fig8-data2.xlsx-Raw_enrichment_results-Unnamed_2674
Caption: of the adjusted p-value of each term. See also Figure 8—source data 1 and **Figure 8—source data 2**  Enrichment results of the genes in the consensus module (colored ‘turquoise’)

Genes (32): SBF1, MEIS3, PDYN, HS6ST2, AP1B1, TP53RK, FAM110A, LOC102724200, DBP, PIGT, LZTS3, ZNF14, URB1, CNKSR2, ADNP, SLC9A7, KLHL22, APOOL, ADARB1, SH3KBP1, ASMT, SIRAL2, ICAM5, DNAJC5, PRPS1, MSL3, NDUFAF5, ZFP92, SLC8A2, PDZD4, MOV10L1, GNAZ
Column: elife-70779-fig8-data2.xlsx-Raw_enrichment_results-Unnamed_2675
Caption: of the adjusted p-value of each term. See also Figure 8—source data 1 and **Figure 8—source data 2**  Enrichment results of the genes in the consensus module (colored ‘turquoise’)

Genes (32): GPC3, SULF2, NEFH, MAP7D2, GTSE1, BCR, SLC8A2, ZNF512B, MACROD2, MAPK8IP2, KLHL34, NLGN4X, KPTN, ZGLP1, DDRGK1, PI4KA, CA11, LOC102724594, RSPO4, TSC22D3, CDK16, WFDC2, DNASE1L1, MOCS3, FRMPD4, TCP10L, PANX2, STK35, PCBP3, ZNF711, ATP2B3, ZNF93
Column: elife-70779-fig8-data2.xlsx-Raw_enrichment_results-Unnamed_2676
Caption: of the adjusted p-value of each term. See also Figure 8—source data 1 and **Figure 8—source data 2**  Enrichment results of the genes in the consensus module (colored ‘turquoise’)

Genes (33): SAMD10, DIAPH2, SYNJ1, STS, PNCK, SERPIND1, EIF1AX, SMPX, ZNF682, USP11, MBTPS2, NAPA, CERK, TMEM74B, THOC5, DNAAF9, DENND6B, FDX2, RBM11, KCNB1, SHANK3, TMC2, KPTN, HPRT1, FUT1, DRICH1, PCSK2, KCNG1, ACSL4, PRPS2, COL6A1, GDI1, ACOT8
Column: elife-70779-fig8-data2.xlsx-Raw_enrichment_results-Unnamed_2677
Caption: of the adjusted p-value of each term. See also Figure 8—source data 1 and **Figure 8—source data 2**  Enrichment results of the genes in the consensus module (colored ‘turquoise’)

Genes (33): SNAP29, PPP6R2, IFNAR1, PTCHD1, MBTPS2, ZNF41, ATP9A, NAPA, PDZD4, PTGIS, FTCD, C20orf202, PABIR2, CNKSR2, NOP56, TULP2, PDE4A, ACR, BFSP1, ZNF541, ATRN, TBC1D22A, GLRA2, PCDH19, ZNF626, TCEA2, CABIN1, NRIP1, ZSWIM3, NIPSNAP1, SHROOM2, UBL4A, TRPC5
Column: elife-70779-fig8-data2.xlsx-Raw_enrichment_results-Unnamed_2678
Caption: of the adjusted p-value of each term. See also Figure 8—source data 1 and **Figure 8—source data 2**  Enrichment results of the genes in the consensus module (colored ‘turquoise’)

Genes (33): OPRL1, SPATC1L, PTCHD1, ZNF541, KLHL34, LHB, ZNF66, PLCXD1, L1CAM, KAT14, ACOT9, TAFA5, ADISSP, G6PD, NF2, DNAJC28, ADORA2A, AP1S2, B4GALT5, TRMT2B, ZSWIM9, USP25, HTR2C, CTSA, P2RX6, SBF1, ZFP64, PTPRA, SYN1, CDKN2D, SNPH, RTL8B, CLCN4
Column: elife-70779-fig8-data2.xlsx-Raw_enrichment_results-Unnamed_2679
Caption: of the adjusted p-value of each term. See also Figure 8—source data 1 and **Figure 8—source data 2**  Enrichment results of the genes in the consensus module (colored ‘turquoise’)

Genes (34): CYP24A1, GART, SPATA2, ZNF430, SYAP1, LIN7B, UPB1, RTL8C, PCNT, ZNF335, ALG12, CARM1, FKBP1A, LOC102724594, AVP, SLC7A4, KLHL13, ACOT9, TMEM143, MAPK8IP2, HCCS, ASMTL, CABP7, CHODL, ZSWIM9, IKBKG, TMEM35A, GNRH2, CDC25B, SMPX, EIF2S3, DNASE1L1, ELK1, POLR3F
Column: elife-70779-fig8-data2.xlsx-Raw_enrichment_results-Unnamed_2680
Caption: of the adjusted p-value of each term. See also Figure 8—source data 1 and **Figure 8—source data 2**  Enrichment results of the genes in the consensus module (colored ‘turquoise’)

Paper: PMC9005191 (part 155 of 167)
